Source: Rummagene, which extracts columns of genes from supplementary tables. Genes are given as human symbols even where the study used another organism, and not in the table's order.

Genes (5): CDH1 GAPDH MMP9 SETD2 TP53
Column: APS2022-4602413.nxml--Gene
Caption: with Luna® Universal One-Step RT-qPCR Kit (New England Biolabs NEB). Primers are listed in **Table 1**  Real-time PCR primersGAPDHHIF-1αCDH1MMP9P53

Paper: PMC9174002
